Paper: PMC6304871
Gene lists read by software from the paper's tables and supplementary files (Rummagene). Names were converted to human gene symbols, whatever the organism studied; row order is not kept.

Column: JIR2018-7283703.nxml--Gene_name
Caption: using Roche Fast Start Universal SYBR Green Master (Rox). The primers are shown in **Table 1**  Gene names and primer sequences used for quantitative RT-PCRSense (5′ to 3′)IL2IL4IL6IL10CD11bCD18CCL2CCL17CCL19CCL21CCL27CXCL1CXCL2CXCL6CXCL10CXCL12CXCL13GAPDH
Genes (17): CXCL6, ITGB2, CXCL13, CXCL12, CXCL10, CCL21, CXCL2, IL10, GAPDH, IL6, IL4, CCL2, CCL17, CCL19, CXCL1, CCL27, IL2
